Paper: PMC7541166
Gene lists read by software from the paper's tables and supplementary files (Rummagene). Names were converted to human gene symbols, whatever the organism studied; row order is not kept.

Column: CAM4-9-7034-s003.txt--ID; CAM4-9-7034-s004.txt--ID
Caption: Supplementary Material  Click here for additional data file
Genes (219): ATF4 MAPK9 SPHK1 ARSB SH3GLB1 CTSD ITGA6 ITGB4 IFNG HSPA8 HSP90AB1 FOS CANX BAG3 RHEB ATG9A GABARAPL2 GABARAP FADD ATG3 SIRT2 HSPA5 TP73 ATG16L2 CAPN10 ATF6 CLN3 PRKAB1 NAMPT LAMP1 PEX14 RPS6KB1 EIF2AK3 CD46 ARSA CXCR4 SQSTM1 FAS ATG5 ERBB2 CALCOCO2 ATG4B RPTOR NCKAP1 TP53 BNIP3 IRGM ATG14 TMEM74 CCR2 AMBRA1 ATG13 CDKN2A ATG10 HDAC6 MAPK3 ATG4D CASP4 TSC2 BIRC6 PINK1 NLRC4 NRG1 NBR1 P4HB VAMP7 SPNS1 MYC DDIT3 TNFSF10 GABARAPL1 PIK3C3 NFE2L2 MLST8 EIF2AK2 MAP1LC3B DRAM1 RB1CC1 NRG3 ULK3 EIF2S1 FKBP1A CASP3 ATG2A EIF4EBP1 TSC1 RAB7A PARP1 ATG16L1 USP10 RACK1 ATIC NFKB1 BNIP3L ZFYVE1 ATG4C CFLAR WDR45B NRG2 HIF1A MAP1LC3C EEF2K TP53INP2 ATG12 BAG1 APOL1 FOXO1 BCL2L1 ERO1A GRID2 TP63 ATG2B NKX2-3 CASP1 GOPC ULK2 DIRAS3 HSPB8 LAMP2 FKBP1B MAPK1 PIK3R4 DLC1 MBTPS2 DAPK2 RELA RAB24 RAB5A GAA RAB33B RB1 CDKN1B SESN2 SUPT20H CASP8 ATG101 RAB11A IL24 DNAJB9 CCL2 TM9SF1 NAF1 BID CAPN1 PRKAR1A HGS BIRC5 TBK1 CTSL IKBKB EEF2 GNAI3 RUBCN ULK1 WIPI1 PRKCQ CTSB TUSC1 PTEN FOXO3 CAPN2 WDR45 CDKN1A BAK1 MAP1LC3A EIF4G1 EGFR ITGB1 ST13 PELP1 WIPI2 BCL2 BAX WDFY3 CX3CL1 ARNT DNAJB1 KIF5B ERN1 EDEM1 PEX3 PEA15 CHMP2B PPP1R15A ATG7 GAPDH RAC1 CAMKK2 HDAC1 RAF1 PRKCD GRID1 UVRAG CAPNS1 STK11 RAB1A VAMP3 ATG4A MAPK8IP1 ATG9B ITGA3 IKBKE KLHL24 PTK6 SERPINA1 VEGFA CHMP4B NPC1 MTOR VMP1 RGS19 BNIP1 SIRT1 SAR1A BECN1 MAP2K7 DAPK1 ITPR1 MTMR14

Column: CAM4-9-7034.nxml--ID
Caption: prognostic ARGs, riskScore, and clinical characteristics, we further made the independent t tests. Table **4**  Correlation analysis between 11 prognostic ARGs, riskScore and clinical characteristicsCoefCASP4IFNGBAG1BNIP3ERBB2RGS19BIDEIF4EBP1CX3CL1PRKCQATG16L2riskScore
Genes (11): RGS19 BAG1 ERBB2 ATG16L2 BNIP3 BID CASP4 PRKCQ IFNG CX3CL1 EIF4EBP1
